Source: Rummagene, which extracts columns of genes from supplementary tables. Genes are given as human symbols even where the study used another organism, and not in the table's order.

Genes (26): AHR, ATF1, ATF3, ATF4, BACH1, BACH2, CDX2, CEBPA, E2F1, ETS2, FOXJ2, GATA6, HLF, IRF1, LEF1, MAZ, MEIS1, MTF1, PAX5, RREB1, SF1, SMAD3, SMAD4, SOX9, SP1, TEF
Column: pone.0168412.s010.xlsx-Sheet1-TF_name
Caption: to contain at least one miRNA indirectly regulating genes included in the same module (**S10 Table**)  Indirect regulation in two-factor modules.Experimentally validated miRNA-regulated TFs and TF-regulated genes are presented.(XLSX)  Click here for additional data file

Genes (17): E2F1, ETS2, FOXO1, GFI1, IRF1, LEF1, MAZ, MEIS1, MTF1, PAX4, PAX5, PPARA, RREB1, SOX5, SOX9, SP1, TEF
Column: pone.0168412.s009.xlsx-Sheet1-TF_name
Caption: indirectly regulates genes through TFs was found in 65.4% (34/52) of modules (Fig 4B; **S9 Table**)  Indirect regulation in three-factor modules.Experimentally validated miRNA-regulated TFs and TF-regulated genes are presented.(XLSX)  Click here for additional data file

Paper: PMC5215789
